Paper: PMC6357748 (part 1 of 3)
Source: Rummagene, which extracts columns of genes from supplementary tables. Genes are given as human symbols even where the study used another organism, and not in the table's order.

Column: aau9223_Table_S1.xlsx-CD4_T_-_LPS-Unnamed_0
Caption: http://advances.sciencemag.org/cgi/content/full/5/1/eaau9223/DC1
Genes (2375): PTBP3, MTG2, CSK, CD55, RSBN1, STAG2, CCAR1, RHOA, ERMARD, ANKIB1, GOLGA8B, KLHL5, ADAR, PRR11, WDR73, POGLUT1, MRPL35, EMB, LSG1, SAMD3, ITCH, RELCH, ZC3H15, SUZ12, UNC50, FBXL18, CBX5, MAGED2, GLUL, POLR2E, CYP51A1, NPTN, HDGF, VRK3, VIM, GPR155, CBFA2T2, DNAJC10, ZBTB43, PARP12, CYB561D1, STYX, TRAPPC8, AK3, CD2BP2, PM20D2, CHMP1B, PPIH, CLTA, HIF1A, PUM3, RPL6, CD247, CFAP20, BIN2, TAF8, GUSB, IRS2, JMY, GLIPR1, TXLNG, ETHE1, SMU1, GRAMD1A, C3orf38, CREB1, PSMF1, TIMM17A, TRA2A, TSLIG3B, BRI3, GPR183, SRSF4, DNAJC16, SAP18, ZNF276, UBR2, NOP16, CD7, ZNF395, RNF10, SPAG7, NDUFV1, OSBPL2, PPP4R3A, UBL3, TXNDC15, TMEM263, GMPR2, CCR6, PRELID1, RTN4, GLOD4, RBM42, PTK2B, UBE2N, FAM219B, SRPK1, PDLIM5, YLPM1, ATOX1, MGAT5, HUS1, FAM89A, DNAJA1, PGGHG, XPNPEP3, SGCB, MTLN, CLK4, DNAJC15, TLK2, PHLDA1, RBM12B, ABR, PSMB8, SP100, PCDHB9, PSMB10, RNF20, ANXA1, MOB4, ARID1B, PCNT, PER2, ZKSCAN1, WDR6, PGAM5, CUX1, MON2, HPS4, ENPP1, ENAH, MAN2C1, INSIG1, CARS2, IFIT5, NOL8, SNX5, NUAK2, TUBB4B, QPCTL, TSR2, CCDC32, ANAPC15, LST1, ZNF559, CDK2AP2, ZNF814, TNFAIP8, PITPNB, FYTTD1, BASP1, ADPGK, ATG4B, MDH1, BCS1L, POLH, TAP1, ARL16, NOL9, ZNF793, RALA, SUSD6, TRAF6, CD6, ANAPC11, H1-10, LMBRD1, MDM4, PIGB, IRF1, ARPC1B, IRF2BP2, YWHAE, ENTPD1, DNAL1, ITGB2, TPRKB, COQ10B, CSNK1G1, RMP64, CAPG, CCNT1, TOR1AIP2, PDE6A, RCOR3, SNX2, CTSS, ECI1, ZNF44, SPG21, TCF3, TOMM5, MRPS34, FAHD2B, CALCOCO1, POLDIP3, NMI, LRRC27, RPS4X, ISCA2, NUP50, ABTB1, NELFCD, CCDC82, ARID2, SLC25A5, LAPTM5, ZNF83, ELOF1, CFAP36, TMEM35B, MAP3K8, CPSF6, PRPS2, CYP4V2, SURF1, B3GALNT2, HERC6, ZNF483, ASH1L, PRDX5, ARFGAP3, YWHAG, WASHC5, KLHL24, NDUFA10, SRP72, CHST6, CYB5B, CZIB, BABAM1, CDC26, UQCC5, PRKAB2, ADAM28, RPS20, CD68, MRPS21, ADD1, SLC25A19, JAML, MKKS, PAN2, RASGRP1, NIPBL, PTPN6, ODC1, GREB1, TOB1, DTX3L, PIK3CB, SAMSN1, GPANK1, ADNP, TMEM71, CNP, STAT1, MAGED1, JOSD2, PLCD1, YPEL5, MRPL43, NFATC2, APOL2, ABI2, PTTG1IP, HDHD2, PPP1R15B, C12orf57, PPP2R5A, SDHD, SHFL, MPPE1, CPNE1, KIF5B, LUC7L, HBB, BBIP1, PPP1R3B, PEX13, CCDC14, TTPAL, THYN1, RHOH, XPO1, PPIL6, SUDS3, PURA, APH1B, MAPK13, SNRPB2, COMMD2, RAP2A, RPS11, SH3BGRL, SERPINB1, CPA5, GRN, NMNAT1, RUVBL1, PRKRIP1, ZFX, MEFV, NBPF15, NUDCD3, HLA-DMB, PSMD1, TMEM9B, PPP1R12C, YEATS4, HYDIN, ARHGEF6, DAP3, CSTB, POU2F2, VPS25, STIP1, CLOCK, BAG6, IFI35, RABL2B, JRKL, LASP1NB, SSR1, FOXP1, BOLA3, GBP5, NCOA4, VMP1, BLMH, TPRG1L, HP1BP3, INO80C, TIGIT, CDC27, CTSB, HMGB2, PREPL, S100A11, UCHL3, WBP1L, CCR7, GLT8D1, WDR77, CPM, IARS2, NUP85, KIAA0040, ZNF326, F2R, DGKE, NME1, SLC25A15, FMNL3, PCF11, CWC22, PHPT1, ARPC5, TARDBP, HDAC7, THEMIS2, TRAPPC4, FBLN5, NBR1, XRN2, PRF1, UBAP1, SLF2, HLA-DPB1, TTC19, INPP5D, LPAR6, NLRP1, CNOT10, ITM2A, KIF21A, LPIN2, SLC25A32, PSMA2, CHCHD7, GSPT1, SMC1A, DUSP1, ZRSR2, C12orf43, ARIH2, CCM2, ZMYND11, ZFP14, UQCRC2, VPREB3, DDX60L, TNIK, GPBP1L1, NAA38, NWD1, DESI1, SLC18B1, STX16, GATAD2B, PLEKHA2, LMAN2, LSM10, PIGY, PRPF6, NADSYN1, TMEM219, NARS1, USP15, PBXIP1, PSMG3, POLR1D, MAFG, R3HCC1L, TMEM14B, ULK1, PTCD3, CXCL8, PEX39, EVI5, CDC50A, ANK3, KPNA1, RUFY3, FBXL20, BCAP31, IKZF5, ZDHHC3, ZNF527, GBP2, UBE2L6, TAGAP, PHB1, AZI2, ZNF207, APOL1, FGFR1OP2, TMEM107, APBB1IP, FTSJ3, NAGK, XPO6, APOL3, THBS1, SDCBP, CUL4A, NAA20, UTP4, GPSM3, ANXA2, RPL13, TMEM222, SLAMF7, ZNF217, NAXE, SEC23IP, ZNF236, PAICS, JTB, BLCAP, RIN2, PGGT1B, ROCK1, SENP7, CHTOP, VAMP8, S100A8, PSMD5, PITPNC1, CCL4L2, FCF1, CRTAP, MCM6, SNRNP48, ZC3H4, PPWD1, EIF4E, CPSF3, ACTR3, PCBP1, MED13L, CCDC124, IFITM1, MLLT3, KLHL28, FECH, AARS2, TBCCD1, CHORDC1, CIRSR, DCAF13, GCA, ZNF75A, ZDHHC20, MAPK1, MFN2, UPK3BL1, GALM, RPS16, MAL, TRAF3IP3, NKAP, TXNDC9, MBNL1, GPATCH8, TCF25, NUP54, SEC31A, ATP6AP1, CD53, DUSP22, GOLGA3, MSMO1, PRPF40A, NPM1, ARID5A, XPNPEP1, GCC2, ZEB2, SOCS1, SKP1, ATP5F1C, CRYZL1, RIOX1, ICE2, HNRNPA0, ZSCAN22, DERL2, CRELD2, SOCS3, PXMP4, CHD1L, SSRP1, EFCAB14, C2orf68, ZNF548, FAM20B, ERCC1, IRAK4, PMPCB, DCP2, ZFR, ATXN10, TCL1A, FOS, FCGR3A, TMEM50A, CEP63, AFF1, WDR1, S100A10, EIF5, COMMD7, PIK3R5, MED18, GGNBP2, ACTR1B, BPNT2, TUBA1C, LIMD1, HLA-DRA, GNG2, CPPED1, PFKFB3, SF3B6, MRTO4, WDFY1, STEEP1, SFI1, METTL16, ARL6IP4, ICAM2, TRIM25, PLCL2, SRRM2, ADCY7, MAN2B2, RUFY2, ZNF490, TYW5, EYA3, MSL2, IL16, GLE1, BICRAL, CALM2, LASP1, GATD3, MRPS23, SLC37A2, CRKL, ERGIC3, CHCHD2, ICA1L, GSTK1, MAT2A, PDE7A, DAXX, SLC30A5, ATG12, NDUFS1, BUD23, SRSF3, VPS51, BRD10, CD63, LEF1, CDC25B, SPN, NOTCH2, PGRMC1, NF1, MTF1, TMF1, TAB3, IL10, HSP90AB1, FKBP1A, WAC, FNDC3A, UFC1, BCLAF1, BLOC1S1, METTL23, CYB561A3, PHF20, PPM1B, SAMD9, AXL, MTREX, CYLD, SENP5, AGFG1, ATPAF1, PLEKHO1, UBA2, IPO8, CORO2A, CHMP7, GLYR1, TSPO, TALDO1, OAS1, CLIP1, CD4, GOLGA8S, MEGF6, MRPS26, PTPN2, NAA15, ZBED5, IRF9, VPS26C, RPA3, LRRN3, TOP2B, CNNM3, G3BP2, CDC5L, SMARCA2, BCL6, GNB5, IPO7, TMEM208, PPIB, PQBP1, PPP1R11, ORAI2, ARAP1, CCT7, XIAP, AEBP2, CIAO2A, ITGA4, APOBEC3D, CEP295, TP53BP1, UBIAD1, MYH9, HBS1L, GTF3C2, LRRC58, HMGN4, PPP6R3, TNFSF10, PTPN22, CNPY2, PRDX1, TRIM37, ATXN3, UBAC2, AKAP5, PRDM2, GORASP2, TPP1, TRIM5, COIL, DMAP1, CNOT9, SFXN1, PSENEN, CALCOCO2, FABP5, IFITM2, FAM193B, C16orf54, KMT2C, SMAP1, SLC25A46, ANKRD40, CHD1, RAMAC, FLOT2, GPR82, SUCLG1, DCUN1D2, VTI1B, APC, GBP4, EMC4, TLNRD1, PPP2R2D, SLC35B3, UPP1, MMP9, RNF168, RBM25, NDUFA3, STAT5B, WDR13, AP4S1, SLC71A2, DKC1, DRG1, PNRC1, NCF4, RABL3, PEX1, VPS11, FAR1, RASSF2, PRRC1, SNRPC, NCBP1, PKM, POLR2A, GGCX, CCL3, PTPRC, CEP192, VPS53, STK10, ELL2, YWHAZ, SMCHD1, CYFIP2, LATS1, FLCN, MTCH2, C1orf21, ADTRP, CHMP2B, CTR9, CYTH4, XPR1, PAN3, AP1G1, SUPT4H1, ZNF737, IPO5, MAP4K1, IPO9, ITGB7, ZC3H14, AFMID, CELF2, FAM193A, MIA2, IMMP1L, FBXW2, NEDD8, JADE2, SLC25A3, HNRNPH1, PSME3IP1, HEMK2, MTFMT, SETX, MAX, FBLIM1, KLF2, SHOC2, WWC3, GBP1, DERL1, SKAP1, CTBP1, RPL27, HMGN3, IER2, MAP3K7CL, UBALD2, CHKB, GLS, XPA, STK24, UBE2V1, WDR26, SIGIRR, CMSS1, LETMD1, SHQ1, SPRYD7, FLNA, ANP32A, ARHGAP17, REX1BD, CCL4L1, SLC6A6, TAF12, ZFP36L1, YARS1, FZD3, OCIAD2, EXOC7, SET, PPP1CC, OGFOD1, RAB42, CDK11A, VPS50, LAMP1, CLSTN1, RALY, GIGYF1, WDR54, NSUN6, YWHAQ, RRP7A, VPS33A, TCEA1, RNASEH2C, TNRC6C, DDA1, PEX11B, CCDC191, TMEM131, GTF2E2, RIPOR2, PPM1G, FANCD2, SRGN, GPX1, HMBOX1, KDM2A, C1GALT1, EMC1, CALM1, RBIS, VAMP3, GDE1, ARL4A, CCNT2, SEC13, TRIM21, ERLIN2, PPID, JADE1, DARS1, WDR33, CAND1, EZR, RSRP1, ZNF264, ICAM1, ASB6, LAPTM4A, TAPBP, DYNLL1, LRTOMT, STAT4, BSG, POU2AF1, LDLRAD4, ZKSCAN3, PSME4, CDC42SE2, GAPVD1, TBC1D4, DDX60, DGUOK, PPP1R21, SMG1, WDR12, SORL1, ADPRM, SUMO2, IKZF3, TAF1, RNF139, NDUFV3, NXPE3, ZDHHC16, METTL8, RPL24, CYP20A1, PDE4C, EPSTI1, PHKG2, NUP62, PCGF3, OPTN, HELZ, TRMT112, MRPL46, B2M, RTCA, RPL35, FCN1, RAC2, SEC11A, KAT2A, AP2S1, CCL2, GNL3L, BLTP1, YWHAH, CD5, KAT6A, PIH1D1, PSME2, EBP, BTAF1, HLA-DRB5, ZSCAN29, CLSPN, POLR2B, HM13, SLC9A7, NDUFAF2, TRAF3IP2, CAPZA2, SIVA1, FBXW7, DIP2A, PKNOX1, RNF7, CTNNA1, MAFB, CMTM6, DIS3L, NBPF10, ZDHHC17, AZIN1, S100PBP, UPF3A, ZNF274, RPUSD4, ATP5F1D, EP400, ANAPC4, RAB27A, PNO1, MAPRE1, PCBD2, MX1, ARL1, DTWD1, PAPOLA, LCP1, DIAPH1, TIPE1, TMX2, USP1, KDELR2, FGL2, SRSF5, FASTKD5, NUBP1, SLC2A3, UBN2, HBA2, PCED1A, TTF2, PDP1, SWAP70, PRPF3, EMG1, ZAP70, BAZ1B, ATF4, GIT2, SMIM14, STK26, ZNF480, SUMO1, LRRC57, CLIC1, TFCP2, ZNF674, GADD45GIP1, KREMEN1, TMEM33, MX2, APOOL, PDCD7, SREK1IP1, ANKRD10, SUN1, ZDHHC6, HERC1, NUCB2, CCL4, ANXA5, CCT2, RNF220, PSMD9, DDX5, PIP4K2B, NAT10, R3HDM4, ST3GAL5, PTPMT1, RBM19, GDI2, PNP, PNPO, CSNK2B, LUZP1, EIF4E2, SPG7, MDM2, ANKRD12, IER5, ATF7IP, CSNK1A1, FAM177A1, MDH2, GOLT1B, NIBAN1, YTHDF2, SYNRG, CLDND1, CILK1, RAB8B, ADA, NFKB1, TFRC, FTL, BTN3A1, CBX3, SLC35E1, PLA2G7, WWP1, MTERF4, BACH2, TMEM167A, PLP2, VEGFB, RSAD1, SBNO1, SUSD3, SLC35E3, TM7SF3, BCL11B, TMEM245, EXOSC8, ARHGAP30, RMND5A, RAD51C, SERBP1, GOLGA1, CYB561, ARF4, IFT57, ZNF140, CDK5RAP3, PCYOX1L, ZNF195, OGA, MTMR9, RPL27A, UBL5, MRPS18C, RPS12, NADK2, POLR2K, APOBEC3C, PDCD4, MT2A, MBTPS1, TBC1D23, DENR, PREP, ST13, TIGD1, NSUN5, GNLY, TMEM140, TRAF5, CD24, SKP2, ECPAS, EFR3A, C14orf119, AAGAB, TWF2, ZBTB1, ZNF766, DRAP1, MRPL50, ZNRF2, RPSA2, MAN2A2, PPIG, APMAP, ZNF850, SMS, TNFRSF1B, MIEN1, TBP, SCML1, BICD2, PPP3CA, PILRA, POGLUT3, TMEM120B, RBBP4, SGK1, NUP107, KLHL21, FAM120A, TRAPPC2, BTBD8, SMARCA4, AAK1, CRIP1, MTIF2, KLRD1, NLRC3, PDK3, PRKAR1A, CPNE3, CIPC, TRIM66, VCF1, S100A6, ZCCHC8, KLF3, JMJD6, SLAIN2, SYNJ2BP, CKS1B, TAF7, LCK, C3AR1, CUTA, TAF9B, ZSCAN12, ELP2, PHF11, ANP32B, SLC5A3, MGA, CD14, GIMAP6, DBF4, PNPLA8, LCOR, SNRPB, ADI1, TAF10, ANKRD36B, MRPL42, IFI30, YOD1, TSC22D3, MNDA, SASH3, MTHFD2, HACD3, FUCA1, TCAF2, APH1A, ZNF451, STK38, HCLS1, GRB2, GYG1, ATP11A, CASP7, CCDC142, RAP1A, CXCL3, LACC1, ASAH1, DYRK1A, HERPUD2, DYNLRB1, ZNF626, ZNF662, SUMF2, CD3D, ARF6, CTNNB1, SENP6, TMCO1, SRA1, TMEM59, RANGRF, NPEPPS, MCMBP, KMT2A, ATP1B3, PCNX4, ARPC5L, ARL6IP1, ZNF836, C9orf72, ZCCHC7, DDX3X, ZFAND6, SLC25A37, TAF11, COPB2, SUPT6H, RPL7, MMAB, RSBN1L, HYPK, CASP8, LRRC37B, STT3A, PSMD2, ARL2BP, GPATCH4, PDIA6, SLC44A2, DCXR, OXSR1, SAR1A, IGF1R, SERPINB2, IFI44, AP1S2, TPM4, DAZAP2, RASGRP2, SPPL3, SCAMP2, CCNK, NFKBIB, PREB, HSBP1, NAMPT, DCP1A, DNAJB1, GARRE1, SNRK, CDKAL1, LRPPRC, TBL1X, SRFBP1, DAND5, OSTF1, NPLOC4, HLA-DQB1, DDB1, GTF3C3, CCDC91, UGGT1, LYST, PDIA3, CD84, CDC23, B4GALT1, MRPL58, ADGRE2, PRPF4, KANSL2, TMOD3, ZNF148, R3HDM1, RBMS2, SAMD8, EIF4G1, FAM76A, LAMTOR4, ABCF1, EIF3E, SNRNP40, RSF1, XRN1, APOL6, KXD1, PNN, VPS13B, UCP2, HTATIP2, BID, MARCKS, ALG13, PSMB5, ELOC, TRAPPC3, LGALS1, EVI2B, TIMMDC1, THAP3, ECHS1, EIF4B, PYHIN1, WHAMM, AUTS2, DNAJC9, RPF1, IFI16, PHF12, WDR55, TUT4, MOB3A, PCM1, SAMD9L, MAP7D1, TRIR, CA5B, FAF2, ATRAID, TRAFD1, RIOK2, MRPL9, STRIP2, RAD23A, HNRNPL, ITGB1, SAFB, MEA1, SKA2, ARID4B, IFIH1, TGFBI, SLC5A5, RAPGEF6, ZNF33B, FUBP1, ATM, CLEC5A, ARL6IP5, TRPM7, ATP8B2, PIGX, VEZF1, DR1, CTDNEP1, EGR1, GCN1, TNIP1, TMBIM4, SEL1L3, FAM117B, VRK1, RPL5, UBTF, TSG101, ZC3H13, EHD1, TRIM44, R3HDM2, RTF1, TRADD, NOP58, ATP6V0E1, RBMS1, WDR43, HMGCS1, PAFAH1B2, LAIR1, NDUFS4, VAV1, PIK3C2B, RTKN2, PARP4, SPAG9, MAP3K13, PLCXD1, CCND2, SYTL3, ATP6V1B2, NOL11, SLC35A1, AAMDC, RHOG, RRN3, RNF14, KTN1, MTFP1, SRGAP2, CD47, GTF2H3, RASSF5, NOG, CYBB, PPP6C, TERF1, IFNGR1, CRCP, CTSD, UNKL, OSTM1, NRIP3, USP9X, GM2A, DUSP23, LDHA, LRIF1, LDHB, ARHGEF7, AP2B1, ZNRD2, LY6E, CCDC125, CLNS1A, ARHGAP12, ZFC3H1, ZNHIT1, CBR4, NELL2, IFITM3, NHP2, FGF5, EMC6, CBR1, UBE3A, IGSF6, TC2N, TRNAU1AP, NOL12, CPAP, PRPF38A, NEK9, REEP5, MYO9B, SEH1L, OR7D2, RFTN1, MFSD11, GSTO1, ZNF394, RNF170, CSGALNACT1, MAT2B, DEDD, SCD5, FBH1, IRGQ, VDAC3, TMED10, SRSF7, CFAP68, HSPA1A, WTAP, CALR, CCT3, KLHL6, CYSLTR1, TRIM13, RNF213, STX4, VIRMA, CLCC1, CHTF8, CREG1, COASY, COA1, ARHGDIB, CBX1, CTSL, IL2RA, RAD17, PCSK7, KIAA2013, CD163, EEF1E1, RAP1B, ZBTB2, ADAT1, CTDSP2, XAF1, UGP2, TSHZ2, AKAP8, FKBP2, CXCL1, LRRFIP1, CDYL, SLC35F6, COMMD3, SLC4A8, CC2D1B, ATP6V1C1, FAM32A, CNIH1, GPI, CFAP97, SDF2L1, NKTR, SLC4A7, EIF3H, SLA, RBBP5, ERH, SRXN1, COX14, DYRK4, POC1B, SIN3A, POLR1G, NSRP1, SRSF9, FOXK1, KNOP1, XPO4, ZDHHC7, RCN2, TCERG1, SMARCE1, CHST11, RNF149, ZBED1, MIDEAS, ELP1, KIF1B, NEMF, NFYB, LPXN, MAGT1, TBC1D5, SERPINB9, ZNF528, MTPAP, ALG5, VCAN, ARPP19, ARMCX3, MSH2, ZBTB8A, ZBTB11, SMAD3, GTF3A, APEX1, HNRNPH3, NFKBIA, FNTA, ARPC4, KPNA3, NAP1L1, MYPOP, STRAP, RPLP2, ATP6V0C, CSNK1D, TTC32, PIK3IP1, VPS26B, PPIE, DCTN3, ARFRP1, SIPA1, ACTG1, NUP43, MPLKIP, RNF19A, CAPRIN1, CLINT1, RSL24D1, UQCRC1, ATP6V1E1, EIF5A, AP1S3, FBXW11, HSPA5, SLC37A3, C1orf174, NME2, ITM2B, PHTF2, INTS8, GDPD1, UBE2Q1, HYCC2, INPP5K, CD2AP, COG5, WDR19, ZBED11, LSM14B, HDAC1, PPM1K, TRIM22, CDC37L1, PGM2L1, PUM2, TNRC6B, SRI, RPL12, TSC22D2, PDE6B, MAZ, RNF11, YY1AP1, SARAF, ATP6V1F, TRIM26, RRP15, POLE3, CYB5R3, SERTAD2, PRKCB, BEX5, ZNF714, NSMCE1, LYSET, VMA12, YPEL2, PHC3, CSTF3, PCID2, USP12, SDHA, CERS5, SNX18, IDO1, SDHC, HNRNPU, RAB3IP, VCPIP1, PPA1, TMEM60, KLHDC10, ODR4, TAX1BP1, TXNIP, AP1G2, CNPY4, LCP2, IFNLR1, SEC22B, MCM3, PHF5A, PUM1, CEP135, SLC38A6, MRPS16, TMEM230, PLEKHB1, KARS1, CENATAC, HMOX1, MYL12B, ZMYM5, TMUB2, DYNC1I2, TAOK1, HNRNPUL2, MRPS11, MYD88, PCNX1, FAS, PEF1, CLTC, SCARB2, COX7A2L, SNX9, ZNF277, HSPD1, CBFB, PMS1, ADA2, PPP1R18, NEK2, CHSY1, PARP9, NUDT9, ZNF100, PDSS2, SLC38A1, PTMA, PPCS, H4C3, CASP10, NARF, C1orf56, RPS6KA1, ZNFX1, SP110, ZNF621, SPATS2L, DRAM2, ZNF525, PLSCR1, SUPT5H, CASC3, SHISA5, SF3B5, UBE2R2, RFX5, OAS2, HLA-DMA, ZDHHC2, PPP1R8, ZNF706, RHOF, MAPRE2, ZC3H11A, RAPGEF1, XYLT1, ABL2, CTNNBL1, BRIP1, NMT2, HADHA, ARHGAP18, CSAD, MAP4, SNRNP70, SIDT1, OTUD3, ADAM17, RAD52, TAOK3, TMEM109, RNF145, TYROBP, FAM117A, ARHGAP5, UQCC3, CISD2, UBAP2, TMEM243, LAMTOR3, LILRB1, RBMX2, SMUG1, ABLIM1, RUNDC1, TUBD1, DPY30, TMEM41B, PHACTR4, PARP14, DCTN2, C19orf12, MBOAT1, CD83, ESYT1, SH3BGRL3, CENPM, TMEM179B, ZNF266, TRAT1, TRAM1, PGRMC2, ACOT13, EAF1, N4BP2L1, FBRS, HBA1, MRPS33, WASHC3, BORCS7, PIKFYVE, SLBP, CS, FCMR, CPT1B, SOD2, KRAS, IL32, TLCD2, TM9SF3, OAS3, FDFT1, NF2, TRIOBP, ZNF260, PYURF, VPS29, GNPDA1, MS4A7, PLEKHA5, DDX6, RASA3, UBE2G1, CRX, APOBEC3F, HLA-DRB1, CXCL2, RRAGC, ULK2, RNF181, RTN3, SKIC8, SSR3, NPC2, PSAP, GNE, ISG15, AGL, LGALS3, SLC50A1, RHEB, DDX54, TOMM6, TAF1C, DAPP1, PHF14, LYRM7, C6orf62, NEK7, TRAPPC5, KDM5A, PFAS, CYTH1, LRPAP1, KBTBD2, MCTS1, SUN2, NT5C3A, ZNF689, ANAPC13, GFOD2, PDE4D, SPCS2, TCAF1, FLOT1, CD37, NBPF11, POU5F1, CDC37, ING3, PRDM1, PNRC2, CREBBP, IKBIP, ZNF622, FCER1G, TASOR, TUBGCP6, PI4KB, SELENON, ANKRD1, RDH11, CDIPT, EVI2A, AMFR, GALT, EPCIP, SMIM19, SHISA9, IL1B, MCUB, KIN, WASHC4, GPX7, RBM34, PPP1CB, VPS35, TMEM223, PRELID3B, LSM6, MFNG, SFXN3, CHFR, DHX38, NOL4L, LSM1, PASK, HLA-DPA1, SLC30A6, CD3G, MZT2A, IL17RA, PRKACB, AASDHPPT, NUP58, AURKAIP1, GATA3, TGFBR2, RBM23, MBP, PDS5B, STAU1, HERC2, PKN2, PLEKHA1, SACM1L, FLII, RCSD1, SHOX, AIF1, ILF3, CTSA, HSPA14, KRR1, PREX1, EIF3G, EIF1B, SYNE1, JAK3, COX18, NUFIP2, RPRD2, DNAJC2, L3HYPDH, HPS1, ITPRIPL2, EXOC1, PSME1, PPP2R1A, PSMB4, POU2F1, CYP1B1, NSA2, TXNL1, MSL3, ERCC5, KIF1C, GLO1, UBE2W, PATJ, N4BP2L2, MRPL27, TMED5, CCL22, SELENOW, DEXI, RNF138, FYB1, GOT2, MAP4K4, PDE6D, ARSA, LRRC47, TFDP2, ATCAY, SH3KBP1, API5, TXNL4B, MAU2, GATD1, BMS1, ISCU, TTC39C, YPEL1, MAB21L3, SIX4, UBE2D1, NECAP1, SMYD4, TFG, LDLR, TRIM8, MACROH2A1, COX5A, PTEN, EIF2S3, ELF1, MAP3K2, YTHDF1, PSPH, ESD, RAB14, TRMT6, CMBL, MRPL53, CD82, SAMM50, KATNA1, CENPC, ERBIN, GPX4, OPA3, NIPSNAP2, ZNG1B, UCKL1, GNPNAT1, YPEL3, JARID2, ELMO1, RAD1, LY96, SQSTM1, CRYZ, COQ4, SPCS1, DHX33, ACTB, DROSHA, KCTD20, KRCC1, GYPC, MPEG1, ARB2A, RPL23, LINS1, BLVRA, SMAD4, SMARCA5, SKIL, MTDH, EIF3F, PFDN6, CPT1A, TRAPPC12, RBM14, AGER, BPGM, TBCB, PRPF8, CSTF2T, CDC73, IFIT1, RAD23B, LYAR, UBA6, DCTN6, DHX36, ATXN7, FKBP5, MLEC, TERF2, POLR2H, PSMD10, ITPR2, UBE2J1, RUBCN, RGCC, ARL3, ARHGEF3, TTC3, KCMF1, WSB1, ELK3, NOLC1, VTI1A, ING5, RNASEH2B, LYSMD2, METTL17, ATP5PB, UROD, HCST, LYRM4, UBA52, ZFP36, TPP2, SELPLG, HSH2D, ZNF84, PHC1, BEX3, GALNT10, CLIP4, JUND, MAP3K4, SECISBP2, STAT2, STARD7, SDE2, IFI44L, EMP2, DPM3, RBMX, RAB2B, FAM168B, BAG1, SRSF6, RNMT, KMT5B, RPS6KB1, HES1, EIF3I, PA2G4, MMS22L, VPS39, BOLA2, LYRM1, ZXDC, RAB11FIP2, MAPKAPK5, GATC, BANK1, PIM2, TACC1, STXBP3, RPP14, MAVS, ATR, IGFLR1, PPP1R14B, KPNB1, USP42, NLRP12, ACOX1, BDP1, GNAS, PTGER4, LITAF, MALT1, PPP1R7, REL, ATP6V1G1, SNIP1, RAP1GDS1, NEK5, UBE2D2, CSF2RA, TMEM209, BCL10, TOMM20, STOM, ALG10B, BNIP3L, IL21R, ANXA2R, XRCC5, NKIRAS2, TRIM38, ACADSB, NOP56, UBE2Q2, OAZ1, ZNF318, RAB18, SERINC5, NUTF2, CEP162, PFDN5, MFF, TAF1D, GOLGA6L9, DNAJC3, TSN, AIP, MRFAP1, EIF2S1, UTRN, METTL2A, RNF13, GIGYF2, RBM22, SAT2, ZNF445, CD81, COMMD6, CLK1, ZNF682, BATF, ANP32E, FBXO45, RPS24, M6PR, OGT, COTL1, DYNC1H1, ZBTB24, VHL, MYLK3, TIMM8B, C1orf162, LILRB3, BOLA2B, DFFA, DNAJC13, ISG20, STK25, ELAPOR1, NDUFA5, PPP1R2, PRMT1, IFT20, MYO1F, TULP4, SCAI, PLPBP, MRPL47, NTPCR, IFIT3, SESN3, PSMD13, SSR2, THOC1, ILK, KIF3A, RBSN, DENND11, LARP4, APRT, HSPH1, GABARAPL2, MTRES1, GK5, ZNF587, CIAO1, CD52, SCAF8, PPHLN1, ATP6V0B, POLR3GL, ATP6AP2, AP3S2, MTIF3, THRAP3, PGPEP1, OTUB1, RPN1, PUF60, METTL6, SERF1B, BUB3, RBM12, FAM227A, EXOSC9, DDX51, DUSP16, FLVCR1, OBI1, LOC728743, ARGLU1, C1orf35, PTPN1, OSTC, CXorf38, CNOT4, MRPS15, RBCK1, PFN1, GNG11, RORA, MED13, PRKDC, PTPN4, ARHGEF1, UBB, CHP1, DNMT1, ARGFX, HIKESHI, S100A4, SLC4A5, PRKD2, CRBN, HERC5, ETNK1, PDCD6, RETREG2, NDUFB11, ALG1, CAVIN2, ASF1A, NOSIP, ETFB, APPL2, FGD3, SEC61G, CSTF1, ZNF830, DMAC1, EIF6, ARHGAP1, KANSL1, TOB2, SQOR, GPR65, ZSWIM7, GRPEL2, PWP1, CIRBP, GRK3, MAP7D3, YTHDF3, PRAF2, PPP2R2A, ZC3HAV1, INTS11, GPN3, CHMP2A, SELENOH, DNMT3A, ZNF7, RSU1, GOLPH3, RNF125, ABRACL, PABIR2, P2RY8, PAG1, COPS3, POLR1H, MFAP1, CCDC28A, FTH1, CYC1, RAB2A, TNFSF14, CYCS, IL7R, TMEM50B, IL10RA, DNM1L, TMEM167B, NAP1L4, APPL1, KDM2B, TIMM8A, AKIRIN2, KIAA0408, ABCA5, DAP, GZMA, PDE3B, ANKH, LGMN, DDX50, GMFB, CARD16, TUBA4A, SCAMP1, TOR1AIP1, HNRNPDL, HNRNPA1, METTL2B, ARPC3, SAR1B, HSP90B1, MTMR6, ASPHD2, RRP36, PNPT1, PPP2R5C, S1PR2, FERRY3, PLIN2, THOC7, NSMCE4A, GNG10, PPP4C, FMNL1, POLD4, DCAF5, ZFP91, SLC66A3, F8A1, IRF7, PACS2, SRPRB, CITED2, RANBP6, SMG7, C17orf75, PLEK, ARMC10, SELENOS, CABP4, EMC3, MRPL40, PIP4P1, SRPK2, NDUFB6, RUNX2, TMBIM6, TGS1, RFXANK
